Gene lists read by software from the paper's tables and supplementary files (Rummagene). Names were converted to human gene symbols, whatever the organism studied; row order is not kept.

Genes (6): ATP5PF, F2, F3, F5, F7, F8
Column: animals-13-01693.nxml--Farm
Caption: A total of 15/39 animals from 3 of the farms were vaccinated against MAP (**Table 1**)  Number of vaccinated (V) and non-vaccinated (nV) goats included in the study by farm and age range(0–12]F1F2F3F4F5F6F7F8Total (n = 39 1)

Paper: PMC10215134
